Gene lists read by software from the paper's tables and supplementary files (Rummagene). Names were converted to human gene symbols, whatever the organism studied; row order is not kept.

Genes (15): LAMC2 CEACAM6 SERPINB5 FN1 LAMB3 TSPAN1 COL11A1 GALNT5 SLC6A14 ANXA10 CEACAM5 CTSE TMPRSS4 ITGA2 POSTN
Column: ganc-12-12.nxml--Top_15_up-regulated_genes
Caption: IAPP, CTRC, GP2, CEL, CPA2, ALB, FAM24B-CUZD1, ERP27, CLPS, SERPINI2, PLA2G1B, CELA2A and CELA2B (**Table 1**)  Table 1: Most significantly up- and down-regulated genes in human pancreatic ductal adenocarcinoma (PDAC)Gene namePNLIPRP1PNLIPRP2IAPPCTRCGP2CELCPA2ALBFAM24B-CUZD1ERP27CLPSSERPINI2PLA2G1BCELA2ACELA2B

Genes (14): CPA2 CLPS GP2 ALB PLA2G1B CELA2A CELA2B IAPP CEL SERPINI2 CTRC PNLIPRP1 ERP27 PNLIPRP2
Column: ganc-12-12.nxml--Unnamed_4

Paper: PMC8045979
